Paper: PMC9442311
Source: Rummagene, which extracts columns of genes from supplementary tables. Genes are given as human symbols even where the study used another organism, and not in the table's order.

Column: EMBR-23-e54762-s004.xlsx-log2_quantification-Unnamed_1
Caption: Dataset EV4  Click here for additional data file
Genes (1712): AAAS, AACS, AADAT, AASS, AATF, ABCB4, ABCB6, ABCB7, ABCB8, ABCD1, ABCD2, ABCD3, ABCE1, ABCF1, ABCF2, ABCG2, ABI1, ACAA1, ACACA, ACAD8, ACAD9, ACADL, ACADM, ACADS, ACAT1, ACBD5, ACLY, ACOT7, ACOT8, ACOT9, ACOX1, ACOX2, ACSF2, ACSF3, ACSL1, ACSL3, ACSL4, ACSL5, ACSL6, ACTB, ACTN1, ACTN3, ACTN4, ACY1, ADCK1, ADH1A, ADH5, ADK, ADNP, ADPGK, ADPRH, ADRM1, AEBP2, AEN, AGK, AGPS, AGRN, AHCTF1, AHCY, AHDC1, AHSG, AIFM1, AIMP1, AIMP2, AIP, AKAP1, AKAP8, ALCAM, ALDH18A1, ALDH2, ALDH5A1, ALDOA, ALDOB, ALG2, ALYREF, AMACR, AMT, ANK1, ANLN, ANXA1, ANXA11, ANXA2, ANXA3, ANXA4, ANXA6, ANXA7, AP1B1, AP1G1, AP2A1, AP2A2, AP2B1, AP2M1, AP3B1, AP3D1, AP3M1, AP3S1, APEH, APEX1, API5, APMAP, APOA1, APOA2, APOA4, APOB, APOC1, APOE, APOO, AQR, ARCN1, ARF4, ARF5, ARF6, ARID2, ARL1, ARL6IP5, ARL8B, ARMC1, ARPC2, ARPC3, ARPC4, ARPC5, AS3MT, ASAH1, ASH2L, ASNS, ASPH, ATAD1, ATAD2, ATG3, ATOX1, ATP5F1E, ATP5ME, ATP5MG, ATP5MK, ATP5PD, ATP5PF, ATP5PO, ATP6V1F, ATRX, ATXN10, ATXN2, AURKA, AURKB, AURKC, BAAT, BACC1, BAG3, BAG4, BAG6, BANF1, BASP1, BAX, BAZ1A, BAZ1B, BAZ2A, BCAM, BCAP31, BCAS2, BCAT1, BCAT2, BCCIP, BCL7C, BDH1, BEND3, BIRC5, BIRC6, BLMH, BLOC1S1, BLVRB, BNIP1, BOLA1, BOLA2, BOP1, BPHL, BPNT1, BPNT2, BRD2, BRD3, BRD4, BRK1, BRMS1, BRWD1, BST2, BTAF1, BTF3, BUB3, BUD31, BZW1, BZW2, C1QBP, C6orf58, CAB39, CALR, CALU, CAND1, CAP1, CAPG, CAPZB, CARM1, CASP3, CBR1, CBR3, CBR4, CBS, CBX1, CBX3, CBX5, CCAR1, CCAR2, CCNB1, CCNH, CCNK, CCS, CCT6A, CD2AP, CD38, CD46, CD63, CD81, CD9, CDC23, CDC37, CDC40, CDC42, CDC42BPB, CDC5L, CDC73, CDCA7, CDIPT, CDK1, CDK2, CDK9, CDS2, CDV3, CDYL2, CEBPB, CEBPZ, CELF1, CEMIP2, CENPV, CEP55, CEPT1, CERS2, CETN2, CFDP1, CHAF1A, CHAF1B, CHCHD4, CHD1, CHD4, CHDH, CHEK1, CHERP, CHMP5, CHP1, CHTOP, CIP2A, CIRBP, CISD1, CISD2, CISD3, CKAP4, CKAP5, CLIC1, CLIC4, CLINT1, CLPB, CLPP, CLPX, CLU, CLYBL, CMC1, CMC2, CNBP, CNDP2, CNIH4, CNN3, CNOT1, CNOT3, CNOT8, CNOT9, CNPY2, CNPY3, COA3, COA6, COA7, COBL, COIL, COMT, COPA, COPB1, COPB2, COPE, COPG1, COPS4, COPS5, COPS6, COPS7A, COPS8, COPZ1, COQ3, COQ5, COQ6, COQ7, COQ9, COTL1, COX15, COX17, COX5A, COX5B, COX6C, COX7B, COX7C, CPNE1, CPNE3, CPSF1, CPSF2, CPSF3, CPSF4, CPSF6, CPSF7, CPT1A, CPT1C, CPT2, CREG1, CRIP2, CRK, CRKL, CROCC, CRTAP, CSAD, CSDE1, CSE1L, CSN2, CSN3, CSNK2B, CSRP1, CSRP2, CSTF1, CSTF2, CSTF3, CTBP1, CTBP2, CTC1, CTH, CTR9, CTSA, CUL1, CUL2, CUL3, CUL5, CUTA, CWC15, CWC22, CWC27, CYB5A, CYB5B, CYCS, DAD1, DAXX, DBNL, DCAF7, DCAF8, DCAKD, DCPS, DCTN1, DCTN2, DDAH1, DDB1, DDI2, DDOST, DDX1, DDX10, DDX17, DDX18, DDX20, DDX21, DDX24, DDX27, DDX3X, DDX3Y, DDX41, DDX42, DDX46, DDX47, DDX49, DDX5, DDX50, DDX51, DDX52, DDX54, DDX56, DDX6, DECR1, DECR2, DEGS1, DEK, DERA, DERL1, DHCR7, DHFR, DHRS1, DHRS4, DHX15, DHX30, DHX33, DHX9, DIDO1, DIS3, DKC1, DLD, DLG1, DMAP1, DMD, DNAJC19, DNM1L, DNM2, DNMT1, DNPEP, DOCK6, DOHH, DPM1, DPM3, DPP3, DPP4, DPP7, DPPA2, DPPA4, DPY30, DRG1, DSG2, DUS3L, EBNA1BP2, EBP, EBPL, ECH1, ECI1, ECI2, ECPAS, ECSIT, EDC3, EDC4, EDF1, EEA1, EED, EEF1A1, EEF1B2, EEF1D, EEF1G, EEF2, EEFSEC, EHD1, EHD4, EHMT1, EHMT2, EI24, EIF2A, EIF2D, EIF3A, EIF3B, EIF3C, EIF3D, EIF3E, EIF3F, EIF3G, EIF3H, EIF3I, EIF3K, EIF3L, EIF3M, ELAVL1, ELOB, ELOC, ELP1, ELP3, EMB, EMC1, EMC10, EMC2, EMC3, EMC4, EMC6, EMC7, EMC8, EMD, EMG1, ENAH, ENOX1, ENPP3, ENY2, EPCAM, EPHA2, EPS15, ERAL1, ERAP1, ERBIN, ERCC3, ERH, ERMP1, ERO1A, ERP29, ERP44, ESF1, ESRRB, ESYT1, ESYT2, ETFA, ETFB, ETHE1, EWSR1, EZH2, F11R, FABP1, FABP5, FADS1, FADS2, FAF1, FAF2, FAM3C, FANCI, FAS, FASTKD4, FCF1, FDPS, FDX1, FEN1, FHL1, FIS1, FKBP2, FKBP3, FKBP4, FKBP5, FKBP8, FKBP9, FLNA, FLNB, FLOT1, FLOT2, FMO2, FN1, FNBP4, FNTA, FOLR1, FRG1, FSCN1, FTCD, FUBP1, FUS, FXN, FXR1, FXR2, FXYD6, G3BP1, G3BP2, G6PD, GAA, GAB1, GALE, GALK1, GANAB, GAR1, GATD3, GCAT, GCDH, GCSH, GDE1, GDF3, GET4, GFM1, GFPT1, GFPT2, GGA3, GHITM, GID8, GLDC, GLE1, GLIPR2, GLMN, GLMP, GLOD4, GLRX3, GLRX5, GLYAT, GLYR1, GMFB, GMPPA, GMPPB, GNA11, GNA13, GNAI2, GNAI3, GNAQ, GNL1, GNL3, GNL3L, GNMT, GNPAT, GNPNAT1, GNS, GOSR2, GPA33, GPAM, GPC4, GPD1L, GPD2, GPKOW, GPX1, GPX7, GRB10, GRB7, GRHPR, GRN, GRSF1, GRWD1, GSDMD, GSTA4, GSTM1, GSTM2, GSTO1, GSTP1, GSTT1, GSTT2, GSX1, GTF2B, GTF2I, GTPBP4, GYS2, H1-0, H2AC25, H2AX, HACD2, HACD3, HADHA, HADHB, HAGH, HAO1, HAT1, HAX1, HBE1, HCCS, HCFC1, HCK, HDAC1, HDAC2, HDAC6, HDGF, HDHD5, HEBP1, HELLS, HEXA, HEXB, HGS, HIBCH, HINT1, HINT2, HK2, HM13, HMCES, HMGA1, HMGB1, HMGB2, HMGCL, HMGN2, HMGN5, HMMR, HMOX1, HMOX2, HNRNPC, HNRNPD, HNRNPF, HNRNPK, HNRNPL, HNRNPM, HNRNPU, HPDL, HPRT1, HSD17B10, HSDL2, HSPA5, HSPA9, HSPB1, HSPB8, HTRA2, HUWE1, HYOU1, HYPK, ICAM1, IDE, IDH3A, IDI1, IFI30, IGBP1, IGF2R, IGFBP2, ILF2, ILF3, ILK, IMP3, IMP4, IMPA1, ING2, ING3, INO80, INTS10, INTS5, INTS7, IPO4, IPO5, IPO7, IPO9, IRGM, ISCU, ISOC1, IST1, ISY1, ISYNA1, ITGAM, ITIH4, ITPA, ITPR3, IVD, IWS1, JADE1, JAGN1, JMJD6, KAT7, KDM1A, KDM3A, KDM3B, KDM5B, KDM6A, KDSR, KHK, KHSRP, KIAA1217, KIF11, KIF15, KIF22, KIF23, KIF2C, KIF5B, KIFC1, KLF5, KMT2B, KMT2D, KNOP1, KPNB1, KRI1, KRR1, KRT7, KRT8, KTN1, KYAT3, LACTB, LAD1, LAMA1, LAMA5, LAMB1, LAMB2, LAMC1, LAMP1, LAMP2, LARP1, LARP4, LARP7, LAS1L, LASP1, LBR, LDHA, LDHB, LDLR, LEO1, LETM1, LGMN, LIMA1, LIMS1, LIN7C, LLPH, LMAN1, LMAN2, LMF1, LMF2, LMNA, LMNB1, LMNB2, LONP2, LRCH4, LRP1, LRWD1, LSG1, LSM12, LSM2, LSM3, LSM4, LSM6, LSM8, LUC7L, LY6E, LYAR, LYN, MACF1, MAGT1, MAIP1, MAK16, MANF, MAP2, MAP4, MAT2B, MATR3, MAU2, MAVS, MAX, MBD3, MBOAT7, MCAM, MCAT, MCCC1, MCCC2, MCEE, MCFD2, MCL1, MCM2, MCM3, MCM3AP, MCM4, MCM5, MCM6, MCM7, MCTS1, MCU, MDC1, MECP2, MECR, MED24, MED4, MED6, MEN1, MESD, MFGE8, MFN1, MFN2, MGST1, MGST3, MICOS13, MIF, MLEC, MLF2, MMAA, MMGT1, MMS19, MOCS3, MOGS, MOV10, MPC2, MPHOSPH10, MRE11, MREG, MRGBP, MRI1, MRPL58, MRTO4, MSH2, MSH6, MSI2, MSTO1, MT-ATP8, MT-CO2, MT-CYB, MTA1, MTA2, MTA3, MTAP, MTCH1, MTCH2, MTDH, MTF2, MTFR1, MTOR, MTPN, MTX1, MTX2, MVP, MYADM, MYCBP, MYDGF, MYEF2, MYG1, MYH10, MYH11, MYH14, MYH9, MYL6, MYO1B, MYO1C, MYO6, MYOF, NAA10, NAA15, NAA25, NAA50, NACC1, NAMPT, NASP, NAT10, NCBP1, NCBP2, NCBP3, NCEH1, NCKAP1, NCLN, NCOA5, NDRG1, NDUFAF1, NEDD4, NEDD8, NEFH, NEFL, NELFB, NFRKB, NFS1, NFU1, NFYB, NGDN, NHP2, NID1, NID2, NIP7, NIPBL, NISCH, NIT1, NIT2, NLE1, NMD3, NME1, NME2, NMT1, NMT2, NNMT, NOC2L, NOC3L, NOC4L, NOL10, NOL11, NOL12, NOL6, NOL7, NOL8, NOL9, NOLC1, NOMO1, NONO, NOP10, NOP14, NOP16, NOP2, NOP53, NOP56, NOP58, NOP9, NOSIP, NPC1, NPC2, NPLOC4, NPM1, NPM3, NPTN, NQO2, NR0B1, NRDC, NSA2, NSD1, NSDHL, NSF, NSUN2, NUB1, NUBP2, NUCB1, NUCKS1, NUDC, NUDT16L1, NUDT21, NUDT5, NUFIP2, NUMA1, NUMB, NUP35, NUP37, NUP42, NUP43, NUP50, NUP54, NUP58, NUP62, NUP85, NUP88, NUP93, NUP98, NUSAP1, NUTF2, NVL, NXF1, OAT, ODR4, OGT, OLA1, OPA1, ORC1, ORC2, ORC3, ORC4, ORC5, OS9, OSTC, OSTF1, OTUB1, OXA1L, OXSR1, P3H1, P4HA1, P4HB, PA2G4, PABPC1, PABPN1, PAF1, PAFAH1B1, PAIP2, PALD1, PALM3, PAM16, PARK7, PARL, PARP1, PAWR, PBDC1, PBRM1, PCBP1, PCBP2, PCCA, PCCB, PCGF6, PCID2, PCM1, PCNA, PCNP, PCNT, PDCD11, PDCD4, PDCD5, PDCD6, PDIA3, PDIA4, PDIA5, PDIA6, PDK1, PDK3, PDS5A, PDXK, PEBP1, PECAM1, PECR, PEF1, PEG10, PELP1, PEPD, PEX1, PEX12, PEX13, PEX14, PEX16, PEX3, PEX5, PEX6, PFDN1, PFDN2, PFDN6, PGAM1, PGAM5, PGAP1, PGK1, PGM1, PGM2, PGM3, PGP, PHB1, PHB2, PHF14, PHF5A, PHGDH, PHIP, PHYH, PIGK, PIGR, PIGS, PIGT, PIN1, PIN4, PISD, PLCD1, PLCH1, PLD3, PLEC, PLIN3, PLK1, PLOD1, PLOD3, PLP2, PLPP3, PLRG1, PLS1, PLTP, PMF1, PML, PMM1, PMPCB, PNKP, PNO1, PNPO, PNPT1, POGZ, POLDIP3, POLR1C, POLR1D, POLR1E, POLR1F, POLR1G, POLR2A, POLR2B, POLR2C, POLR2D, POLR2G, POLR2I, POLR2J, PON1, PON2, PPCS, PPIA, PPIB, PPIC, PPID, PPIE, PPIF, PPIG, PPIH, PPIL1, PPIL3, PPIL4, PPM1A, PPM1B, PPM1G, PPOX, PPP1CA, PPP1CB, PPP1R12A, PPP1R3A, PPP2R1A, PPP4R4, PPP5C, PPP6R1, PPT1, PPWD1, PQBP1, PRAF2, PRC1, PRDX1, PRDX2, PRDX3, PRDX4, PRDX5, PRDX6, PREB, PREP, PRG4, PRMT1, PRPF19, PRPF3, PRPF31, PRPS1, PRPS2, PSIP1, PSMD1, PSMD2, PSMD3, PSMD4, PSMD5, PSMD6, PSMD7, PSMD8, PSMD9, PSME1, PSME2, PSME3, PSMG1, PSPC1, PTBP1, PTBP2, PTBP3, PTCD3, PTGES2, PTGR1, PTGR2, PTH2, PTK7, PTMA, PTMS, PTPA, PUF60, PUM1, PUM3, PURA, PURB, PWP1, PWP2, PYCR2, PYGB, PYM1, PZP, QDPR, QKI, RAB10, RAB14, RAB18, RAB1A, RAB1B, RAB21, RAB2A, RAB35, RAB4A, RAB5A, RAB5B, RAB5C, RAB6A, RAB7A, RAB8A, RAB9A, RAC1, RACK1, RAD21, RAD50, RAI14, RALA, RALY, RAN, RANGRF, RAP1A, RAP1B, RBBP4, RBBP5, RBBP6, RBBP7, RBM10, RBM14, RBM17, RBM19, RBM22, RBM25, RBM26, RBM27, RBM28, RBM3, RBM34, RBM39, RBM42, RBM47, RBM5, RBM7, RBM8A, RBMS2, RBP2, RBPJ, RBPMS, RBX1, RCC1, RCC2, RCL1, RCN1, RCN3, RCOR2, RDH11, RDH13, REEP6, RER1, REXO4, RFC1, RFC2, RFC3, RFC4, RFC5, RGS11, RHOA, RHOT1, RHOT2, RIDA, RIF1, RIOX1, RIOX2, RMDN3, RNPS1, ROMO1, RP2, RPA1, RPA2, RPE, RPF1, RPF2, RPL14, RPN1, RPN2, RPP25, RPP30, RPP40, RPRD2, RPS19BP1, RRAS, RRAS2, RRBP1, RRM1, RRP1, RRP12, RRP15, RRP1B, RRP7A, RRP8, RRS1, RSL24D1, RTCA, RTCB, RTN3, RTN4, RTRAF, RWDD1, S100A6, SACM1L, SAE1, SAFB, SAFB2, SALL1, SALL4, SAMM50, SAP18, SAP30, SAR1B, SARDH, SARNP, SART3, SBDS, SCAF8, SCFD1, SCFD2, SCN2A, SCO1, SCO2, SCOC, SCP2, SCPEP1, SCRIB, SCRN2, SDF2, SDHA, SDHB, SEC13, SEC62, SEC63, SENP3, SEPHS2, SET, SETD3, SF3A1, SF3A2, SF3A3, SF3B1, SF3B3, SF3B4, SF3B5, SF3B6, SFPQ, SFXN1, SGPL1, SGTA, SHPK, SIL1, SIN3A, SIX4, SKIC8, SKP1, SLC1A4, SLC25A10, SLC25A15, SLC30A7, SLIRP, SLMAP, SLTM, SMARCB1, SMC1A, SMC2, SMC3, SMC4, SMC6, SMG7, SMNDC1, SMU1, SNAP91, SND1, SNF8, SNIP1, SNRPA, SNRPD1, SNRPD2, SNRPD3, SNTB2, SNW1, SNX1, SNX2, SNX3, SNX4, SNX5, SOAT2, SON, SORBS3, SOX2, SPAG1, SPAG7, SPCS1, SPCS2, SPG7, SPIN1, SPRY4, SPTBN1, SQOR, SRA1, SRBD1, SREK1, SRP14, SRP19, SRP54, SRP68, SRPK1, SRPRA, SRPRB, SRRM1, SRRM2, SRRT, SRSF1, SRSF2, SRSF3, SRSF4, SRSF5, SRSF6, SRSF7, SRSF9, SS18, SSBP1, SSRP1, SSU72, STAG1, STAG2, STAM2, STAT1, STAT3, STAU1, STBD1, STIM1, STIP1, STMN1, STMN2, STRAP, STRBP, STS, STT3A, STT3B, STX12, STX4, STX5, STX7, SULT1C2, SUMF2, SUMO1, SUMO2, SUN2, SUPT5H, SUPT6H, SUPV3L1, SURF1, SURF4, SURF6, SUZ12, SYK, SYMPK, SYNC, SYPL1, TACO1, TAF6, TAF7, TAPBP, TARBP2, TASOR, TBCA, TBCB, TBCEL, TBL2, TBL3, TBP, TCEA1, TCEA3, TCF20, TECR, TEFM, TERF1, TET1, TEX10, TFAM, TFRC, TGM1, THADA, THOC1, THOC2, THOC3, THOC5, THOC6, THOC7, THOP1, THRB, THY1, TIAL1, TIGAR, TIMM10, TIMM13, TIMM22, TIMM23, TIMM29, TIMM44, TIMM50, TIMM8B, TIMM9, TIPRL, TJP2, TKFC, TKT, TLN1, TMCO1, TMED2, TMED4, TMED5, TMED9, TMOD3, TMTC3, TMX1, TMX2, TNPO1, TOMM20, TOMM22, TOMM34, TOMM40, TOMM6, TOP1, TOP2A, TOP2B, TOR1B, TOX4, TP53, TPD52, TPD52L2, TPM1, TPM3, TPM4, TPMT, TPP1, TPP2, TPR, TPST2, TPT1, TPX2, TRA2A, TRA2B, TRAP1, TRAPPC14, TRH, TRIM24, TRIM28, TRIM71, TRIP12, TRIR, TRMT1, TRNT1, TRRAP, TSEN34, TSFM, TSLIG1, TSN, TSR1, TTC36, TTC38, TUFM, TWF2, TXLNA, TXNIP, TXNL1, TXNRD1, TYRP1, TYW1, U2AF1, U2AF2, U2SURP, UBA1, UBAC2, UBAP2, UBE2C, UBE2I, UBE2K, UBE2M, UBE2N, UBE2O, UBE2S, UBE2Z, UBQLN2, UBR4, UBTF, UBXN1, UBXN4, UBXN7, UCHL1, UCHL3, UCHL5, UFC1, UFD1, UFL1, UFM1, UFSP2, UGDH, UHRF1, UMPS, UPF1, UPP1, UQCR10, UQCR11, UQCRB, UQCRC1, UQCRC2, UQCRH, UQCRQ, USE1, USF1, USO1, USP9X, UTF1, UTP15, UTP18, UTP20, UTP23, UTP25, UTP3, UTP4, UTP6, VAMP3, VAMP8, VAPA, VAPB, VASP, VAT1, VBP1, VDAC1, VDAC2, VDAC3, VMA21, VPS25, VPS29, VPS35, VPS36, VPS45, VPS4B, VPS72, VRK1, VRK3, VSX2, VWA8, WASF2, WBP11, WDR1, WDR12, WDR18, WDR3, WDR33, WDR43, WDR46, WDR5, WDR74, WDR75, WDR76, WDR77, WDR82, WIZ, XPO1, XPO5, XPO7, XPOT, XRCC1, XRCC5, XRCC6, XRN2, XTBD1, XYLB, YAP1, YIPF3, YIPF5, YLPM1, ZC3HC1, ZDBF2, ZFP57, ZFR, ZMPSTE24, ZMYM2, ZMYM4, ZZEF1
